Gene lists read by software from the paper's tables and supplementary files (Rummagene). Names were converted to human gene symbols, whatever the organism studied; row order is not kept.

Genes (11): BRCA2 FANCA DHX15 ANAPC2 MSH2 SYNE2 BRCA1 ATM TP53 ROS1 KRAS
Column: pcbi.1007701.s014.xlsx-Sheet1-Interaction_A_gene_symbol
Caption: **S7 Table**  The predicted association between the network-predicted putative genetic interactions and the drug responses (sensitivity/resistance) for multiple therapeutic agents using ANOVA.(XLSX)  Click here for additional data file

Genes (13): POLR2A ANAPC2 NGLY1 FREM1 KCNT2 OSGEPL1 NSA2 NARS2 DNAJC11 SYNE2 NAE1 TP53 ZNF831
Column: pcbi.1007701.s014.xlsx-Sheet1-Interaction_B_gene_symbol

Genes (273): NBN RMI2 FAAP20 SPRTN YWHAG H2AX PMS2 RAD54B INO80 SWSAP1 YWHAE RTEL1 FANCC XRCC5 BARD1 RIF1 BRIP1 SWI5 GADD45G RAD50 ALKBH1 NHEJ1 CDC5L DCLRE1C DDB1 MSH6 ERCC5 MAD2L2 SMUG1 ENDOV NEIL1 DUT XRCC4 POLE RFC2 DCLRE1A PARP3 RNF4 WEE1 POLE4 RAD9A FANCD2 RFC3 SOX4 SLX1A DNA2 PPP4R1 NFATC2IP RRM1 TOPBP1 XRCC6 RNF168 RAD51D ERCC6 MRPL40 BRCC3 XPA PARPBP POLE3 RPA4 NUDT18 TOP3A RFC1 POLA1 HES1 SPO11 EXO5 NABP2 NEIL3 PARP2 PTEN RNMT PMS1 TP53 PRPF19 MPG POLD2 RMI1 TDP2 ELOB BRCA2 HFM1 SMARCC1 GADD45A DCLRE1B PCNA PER1 HUS1 FANCM USP1 EXO1 RPA1 RECQL4 CETN2 MBD4 EME2 RECQL5 GTF2H3 NUDT15 RNF8 HELQ TP53BP1 MSH3 PPP4R4 TDP1 UBE2N NTHL1 TTK FAAP24 MNAT1 ZSWIM7 PPP4R2 APTX UBE2B ATM PARG RAD18 TREX2 RECQL POLL MSH2 NSMCE4A AEN TYMS TOP3B CDC25A UIMC1 CUL4A POLD3 PPP4C RAD23B MGMT BCAS2 CLK2 RAD51C XAB2 POLD1 SLX1B RNF169 FANCB SMARCAD1 BLM UBE2A MMS19 NSMCE1 ALKBH2 MRE11 PARP4 RAD54L ERCC8 LIG3 XRCC2 POLE2 POLG DMC1 MUS81 CDC25C APLF FANCE LIG4 CHEK1 NUDT1 TREX1 KAT5 XRCC1 CDC25B POLD4 TCEA1 GTF2H4 POLM POLN ALKBH3 WRN FAAP100 RAD51B CDK7 EID3 MDC1 PALB2 MLH1 IDH1 OGG1 RPA3 YWHAB UBE2V2 BABAM2 RPA2 ASCC3 RBBP8 REV1 ELOA GTF2H1 ERCC1 RFC4 POLK FEN1 RAD23A PRKDC PLRG1 REV3L LIG1 FANCG TDG FAN1 SLX4 SMC6 RAD17 SMC5 SHPRH UVSSA NEIL2 RAD9B BABAM1 GTF2H2 APEX2 PARP1 TELO2 POLQ NSMCE3 DDB2 ATRIP PNKP ABRAXAS1 MUTYH POLB CCNH BRCA1 RDM1 POLH CUL3 HERC2 MORF4L1 POLI SETMAR HLTF RRM2 XPC FANCF WDR48 RRM2B HMGB1 UBE2T DNTT FANCI UNG GEN1 RAD52 APEX1 ERCC3 FANCA FANCL SMARCA4 ATRX ATR XRCC3 NSMCE2 GTF2H5 ERCC4 EME1 CHEK2 MPLKIP RFC5 ELOC RAD1 ERCC2 MLH3 PAXIP1 HMGB2 PLK3 RBX1 RAD51 CUL5 CHAF1A
Column: pcbi.1007701.s012.xlsx-DDR-Gene_Symbol
Caption: **S5 Table**  The detailed lists of five functional gene sets: Significantly mutated genes (SMGs), Cancer Gene Census (CGC), DNA damage repair (DDR) genes, Chromatin regulation factors (CRFs), and human essential genes.(XLSX)  Click here for additional data file

Genes (545): ALG11 RPS12 RPLP2 VCP CHEK1 TUBGCP4 DHX16 EIF3A RPL4 DHX8 POLR2I RPS13 CCT6A RBX1 UBB NUS1 ABCB7 POLR2E SF3B2 RRN3 RPL23 TUBG1 SNW1 NUP214 U2SURP GINS1 RPS8 UXT CCT7 NOP56 H2BC9 RPS6 PCNA DDX47 ATP6V0D1 PHB2 RPL22 MDN1 DDX18 RBBP6 RPL18 CCT8 COPS2 RPL35A SAP30BP SLU7 PUF60 SF1 RPL6 PSMD1 HCFC1 POLD3 NRF1 MCM2 RPL38 GTF2E2 SRSF1 POLR2L MED6 RPA1 FBXO5 TONSL RPL31 NSL1 RPS21 BRIX1 KIF23 ABCE1 RPL34 RGPD6 WARS1 ARCN1 TRAPPC2 U2AF2 RPL7L1 ATP6V0C NARS1 SPDL1 CCT5 HAUS1 TTC1 RPL10A PRPF19 PSMA4 SNRPF LSM7 SACM1L GTPBP4 CACTIN PRPF40A H2BC15 NPLOC4 SSRP1 MED4 CDC23 SRSF2 FARSB POLR1B RPL36A RAD51 KRTAP9-4 PKMYT1 NUF2 NDC80 DYNC1I2 POLR2F NCAPG RBMX PRELID1 COPS5 RPS3 XAB2 POLD2 EXOSC3 CHMP2A RPL11 ECD SNRPD3 UPF2 NAPA WEE1 MTBP NEDD8 PRPF6 RIOK2 RPL32 NSF GRPEL1 WDR75 ANAPC1 UBE2I RNGTT EIF5 RPL19 H2BC3 RPS19 SF3A1 ERH NAT10 LSM3 MED31 HAUS4 ALYREF DAD1 EFTUD2 PFDN2 MZT1 SNAPC1 SNRNP27 RPLP1 IGBP1 RPAP1 PRPF38A SF3B5 PSMA6 CCT2 CENPK PSMB6 PSMD14 USP39 GINS2 NPIPA5 CSE1L NKAP VPS28 KAT8 RNPS1 INTS11 HNRNPC GPN1 TRAPPC3 POLR2H H2BC13 TNPO3 NAA38 KARS1 PRPF8 IMP3 PSMC4 PRC1 TOP3A CCNK NUP155 PGAM4 UPF1 EIF3F TUBGCP3 YBX1 MED28 LCE1A PSMA7 PCBP1 RPS20 CWC22 EIF4E TSR2 SYMPK NOP16 NAA50 MFAP1 DUT RPL36 H2AC17 RPS16 CIAO3 ELL CDC5L NUBP1 KRTAP4-11 KIF11 FARSA ISCU CDC6 TUBGCP2 SPOUT1 TSG101 HAUS7 UTP20 CENPW SNRNP70 RPL27A SPC25 SF3A3 UBA1 SNAPC3 DBR1 TRAPPC11 MCM7 RPL8 INCENP SRP19 COPA RPS7 COPB2 RBM14 RPL27 CRNKL1 EIF2B2 SNRPD2 SPC24 MPHOSPH10 RBM17 TOMM40 SS18L2 CPSF3 CARS1 GTF2E1 SRSF7 RRM2 SAP18 RPL13 RUVBL2 POLR2D POLR2A CDK1 WDR33 CDK9 TRMT112 COPZ1 EIF2B5 POLR1F MED11 TTC27 SF3A2 RPS15 ANAPC5 AFG3L2 DHX37 NMD3 XRCC6 PRELID3B MASTL RPS18 SEC61G PSMB1 MAK16 RFC4 USPL1 RPS9 PCID2 RIOK1 SNRPB RPL15 ORC6 EEF2 PRMT1 PSMA3 DHX15 FCF1 PSMB2 TUT1 SF3B6 EIF2S2 SFPQ RPF2 RPS4X PDCD7 RPA2 RPA3 KRTAP5-10 UFD1 RACK1 SUPT6H DTYMK EXOSC7 ANKLE2 RPL21 CPSF2 MCM5 UBA52 FAM86B1 PWP2 UBL5 KIN CENPN NUTF2 POLR2K BUD23 MED27 HEATR1 EIF2S3 POLR3F PHAX RPLP0 RSL24D1 RPL12 BRF2 RPS24 NCBP1 WDR43 RPS23 UTP15 NOP58 POLR3B AQR PISD GTF2A2 RPL5 HNRNPK RPL26 SART3 CDT1 CENPC TARS1 NRDE2 RPS28 HAUS3 MCM6 BUB3 INTS4 EIF1 POLE NOL10 PPIL2 PSMB3 LSM5 CTDP1 TCP1 CDC27 TOP1 RPS5 EIF3I MTREX DARS1 ATP2A2 GNL3 RANGAP1 DHFR2 PPWD1 THOC3 TXNL4A POLA2 POLR2C LARS1 RPL7 RFC5 SSU72 POLD1 POLR2B PAFAH1B1 RPL14 DHX9 SDE2 RPL13A PLK1 PSMD12 HINFP LSM4 ACTR10 YARS1 BRF1 PES1 LCE1F NIP7 SNRPD1 RPL18A BCL2L2-PABPN1 ANAPC4 EIF2B3 NSA2 TICRR CDK11A PSMD3 PSMC3 SDAD1 THOC5 CCT3 TOP2A CENPM SNRPG PSMA5 CLP1 TUBB WDR70 PPP1CB NIFK PHB1 RNF113A YJU2 HNRNPL MED20 EIF4A3 SNRPE RBM25 NUP133 CDC45 DHDDS TUBA1C PMF1-BGLAP PAM16 CDC7 POLR2G RPL23A CSTF3 KRTAP5-6 SF3B3 RACGAP1 NUP160 EIF1AX GTF2B LCE1E EIF2B4 NUDT21 PRPF4 THOC2 RPS15A RAN RPL17 COPB1 VARS1 RPL3 CDC16 MEPCE AAMP UBTF AURKB INTS2 BCAS2 RPSA SNU13 PSMC6 MAD2L1 EIF3D RABGGTB PRPF38B NEDD1 TOPBP1 KPNB1 BANF1 EIF3B TFIP11 DDB1 RPS14 NCBP2 KANSL2 MCM3AP ARL2 PSMD11 CDC20 PSMB4 SEC13 CDC123 SF3B4 DDX54 RSL1D1 PSMB5 SCFD1 ELOC SMU1 H2AC14 CFAP298 IARS1 RPL37A GPN2 DTL SUPT16H SMC4 CTCF ZNG1A ATP6V1B2 CKAP5 POLR3A EEF1A1 VPS25 SNRPA1 ESPL1 LSM2 PSMB7 RPS2 INTS9 ERCC3 TRAPPC8 SRSF3 GBF1 WDR12 PSMC1 ATP6V1E1 RTF2 SNRNP200 RPS27A RRM1 ANAPC2 GSPT1 DDX10 RPL30 ACTR2 PSMD6 RPL35 EPRS1 EIF2S1 DYNC1H1 CHAF1B MED30 LUC7L3 ATP6V1A U2AF1 MCM3 PSMD2 RPS11 DDX56 RCC1 CDC73 PSMA2 BIRC5 SRP54
Column: pcbi.1007701.s012.xlsx-pan-cancer_Essential_Genes-Gene_Symbol

Genes (81): UNG CDR2 UBE2V2 PSMA3 BTBD1 RPS15 MCM5 KIT MPO PATZ1 MPHOSPH6 RRM1 PAWR LCN2 NR4A2 PIK3CA XRCC2 ERCC1 SSTR3 NDUFA9 MKI67 PARP1 SPPL2B RET TMEM184B PDHB NASP TESMIN LRRC59 ATM ANAPC4 STRADA HNRNPM USP7 PDGFRA GSPT1 CCNF PAK1 DLD BMPR1A MSRB2 TK1 TGFB1 PDGFRB ESS2 CDK2 HAL SPAST SF3A1 JAK2 HRAS PCNA GRTP1 ZWINT PRKDC CRY2 SHTN1 FXR1 USP1 ELOA RAD17 NAE1 SRPK3 EZH2 FHIT JCHAIN ZNF701 ILF2 FNTA HNRNPD NEU1 CYP2D6 RO60 DHX15 FGD1 BDKRB2 LARP7 HSPA9 MSH6 RPS17 SKP1
Column: pcbi.1007701.s011.xlsx-BLCA-Interaction_A_Gene_symbol
Caption: **S4 Table**  The final genetic interactions networks for 14 cancer types identified by Individualized Network-based Co-Mutation (INCM) analysis.(XLSX)  Click here for additional data file

Genes (107): FCRL3 XRCC2 UBA6 PCNA RPS15 GRHL2 UBE2V2 RAD51AP1 HSPA9 RPS17 RAB9B USP7 UBAP2L ILF2 BTBD1 RMI2 RO60 UNG SPAST SHTN1 ARHGAP18 PDCD10 SF3A1 ESS2 ZFP2 ZBTB39 UHMK1 SMARCA1 TBCCD1 NFKB1 CFAP74 TYMS CASS4 AKR7A2 PIK3CA NDUFA12 MSRB2 NME1 UBE2T TESMIN JAK2 DDX51 ASB16 SKP1 ZGPAT HNRNPM SYT11 DUS3L CDK2 STRADA RAD17 CIRSR SPPL2B NEIL2 WDR45 PDCD5 NDC80 DPP9 RRM1 FAM114A1 ZNF701 HRAS ERCC1 ZNF665 MPHOSPH6 SRSF8 CLPX ELOA CACNA2D2 ATM LRRC59 DBF4 NCAPG ECH1 UGCG H3C7 NEU1 GATAD2A NAE1 AURKB SNX10 BORCS6 LIG1 PRKDC KCMF1 PAXBP1 RAB22A PRR14 DDAH1 AGPAT2 ATAD5 FXR1 OR2F1 USP1 NUP160 RNF130 MCM5 PATZ1 CELF5 ZWINT ANAPC4 TTC39A BCCIP NDUFA9 TDRKH YES1 SMAD3
Column: pcbi.1007701.s011.xlsx-BLCA-Interaction_B_Gene_symbol
Caption: **S4 Table**  The final genetic interactions networks for 14 cancer types identified by Individualized Network-based Co-Mutation (INCM) analysis.(XLSX)  Click here for additional data file

Genes (78): RIPK1 ERCC4 JAK2 ANAPC1 GTPBP1 DDR1 PMS2 CHN1 BID SLC28A1 BLM COL3A1 CS RRM1 BFAR FAS SEPTIN1 CENPF RAD51 PCGF2 KNTC1 CAPRIN1 MYC CSF1R PLAA LMAN1 WRN APLP1 ARF1 POLD1 DICER1 NOP53 MTOR ALB MTRF1L CRY1 CTCF ATM SH2D3A KIF11 PDGFRB CYP2C9 MEN1 CCNE2 TERF2 KRIT1 CDC16 MAP2K4 NUP153 PEX1 POLDIP3 CDC5L EGFR CGN CCNA2 RET METTL3 HRAS TOP2A HSPA4 LARP6 ERCC1 NEK1 MDM2 NR1I2 RPE MAP4 MAPK1 KRAS DTL BCL2L1 CTSB CHEK1 DHX8 PDGFRA EZH2 GOSR1 MET
Column: pcbi.1007701.s011.xlsx-BRCA-Interaction_A_Gene_symbol
Caption: **S4 Table**  The final genetic interactions networks for 14 cancer types identified by Individualized Network-based Co-Mutation (INCM) analysis.(XLSX)  Click here for additional data file

Genes (107): ALG3 RRM1 POLD1 MAP2K4 PDIK1L STRADA CACNA2D2 SLC28A1 UBE3A KMT2E GBP4 ZBED4 CCL23 CPSF7 RPL5 PMS2 VRK3 CHEK1 TMEM45B BCKDK BID NUP153 CCNE2 PEX1 PLAA CTCF GRTP1 CTDSPL MTOR KRAS PDSS1 BCL2L11 MDM2 CDC73 CAPRIN1 HRAS PDGFRB MYC OR5M9 DTL ANAPC1 UBXN2A ZNF672 WRN VMP1 PTPA COL3A1 NR1I2 DDI1 RPE RAD51 MEN1 PARP12 TMC4 GOSR1 NARS1 MORC2 SHTN1 ERCC1 RAI14 ATMIN JAK2 SEL1L CTSB MET MCM10 MCM2 PDGFRA RABGGTB MAPK1 MAP4 PANK2 USP1 UBE2R2 CSF1R FANCM TOP2A RET TOP1 XRCC1 CTTNBP2NL FCRL3 RSBN1L ATAD2 FAABTP KLB AP3B1 RAD50 TIMELESS POLDIP3 TRMT5 ABCB6 PCGF2 RSBN1 NEK1 KNTC1 MTRF1L DICER1 BFAR EGFR MCUR1 CDC16 OPTN KIF11 TERF2 PI4K2A SH2D3A
Column: pcbi.1007701.s011.xlsx-BRCA-Interaction_B_Gene_symbol
Caption: **S4 Table**  The final genetic interactions networks for 14 cancer types identified by Individualized Network-based Co-Mutation (INCM) analysis.(XLSX)  Click here for additional data file

Genes (81): FBL RRS1 CDH1 CUX1 CEACAM1 SULT1B1 POLD1 FLT3LG ABCB1 CA5A TNFRSF9 MSH2 ALDH5A1 SBF1 RECQL4 DDR1 XPO1 PDGFRB PARP1 TCF3 PSMC6 USP1 CTSD NOTCH2 KIT CHEK1 ITGA3 XRCC2 CSF1R NTRK1 FUBP1 NPM1 BRCA2 BRCA1 PDGFRA SF1 NFATC1 SNAPC4 HMGB1 CYP3A7 IL22RA2 SAFB CXCR3 SRRT SMC4 NXN DEK SETMAR POLE ABCA3 GLUD1 GPR65 SEL1L ABL1 MDM2 BIRC3 NAE1 KRAS USP7 MRPS10 PDCD5 FANCM GATA3 PRKRA CREBBP PTGS1 FANCD2 TNFRSF10B API5 EZH2 PDSS1 BCL2L1 TNFRSF1A PINK1 LARP7 BCR CYP2D6 RAD17 LDLRAD4 ATM ELF2
Column: pcbi.1007701.s011.xlsx-COAD-Interaction_A_Gene_symbol
Caption: **S4 Table**  The final genetic interactions networks for 14 cancer types identified by Individualized Network-based Co-Mutation (INCM) analysis.(XLSX)  Click here for additional data file

Genes (97): SNX10 BCL2L1 PINK1 CHEK2 SAFB SGPP1 DDR1 GATA3 SRRT TPX2 XRCC2 BRCA1 CAVIN1 KIT TNFRSF10B KNTC1 E2F8 CDADC1 FCN3 PKMYT1 CYP3A7 PTGS1 MDM2 INTS6L CUX1 ZC3H7B API5 NOTCH2 USP7 PLXNB1 PDGFRA OSGEPL1 RECQL4 POLD1 ATAD5 ARL6 BRCA2 CXCR3 CREBBP CDH1 SETMAR NFATC1 MAML1 ITM2C TNFRSF9 FLT3LG PLEKHM1 TP53 IL22RA2 TGIF2 SEL1L CCT4 SCAF11 NTRK1 RRS1 RYK KIF5A PSMC6 DDB1 ABCB1 KRAS SMC4 PPRC1 CEACAM1 CRAMP1 MRPS10 PDCD5 CSF1R SNTN KMT2E CA5A RALGAPA1 NXN MRGPRX4 PDSS1 NCEH1 LDLRAD4 ATF5 RERG HIF3A TCF3 AHNAK ELP4 TNFRSF1A PDGFRB NEIL3 USP1 POLE USP30 CHEK1 XPO1 RPS6KL1 RBM14 UBA6 NAE1 TLE1 EZH2
Column: pcbi.1007701.s011.xlsx-COAD-Interaction_B_Gene_symbol
Caption: **S4 Table**  The final genetic interactions networks for 14 cancer types identified by Individualized Network-based Co-Mutation (INCM) analysis.(XLSX)  Click here for additional data file

Genes (69): POLD1 ABCB1 SMUG1 CDC25A TCERG1 USP25 RAD51B CASP5 ZNF14 MAP3K1 DCK MTOR ATG7 FBXO5 SEPTIN1 POLR2F IGF1 CSE1L CUL3 GTF3C1 ATR KMT2E WEE1 USP7 PSMD10 MAP2 EXT1 NAE1 ABCC1 NDUFS4 OBI1 LARP7 UNG CREB1 DLAT XRCC6 TMBIM6 DHX15 NFKB2 ZSCAN26 BRCA1 BIRC5 BIRC2 HCFC1 PRKDC HNRNPM LTBR DDR1 RIOK3 SLC29A2 BRCA2 KDR RAB35 GSPT1 AURKA IGBP1 ALB RRM2 CSF1R DHX9 NME5 FAU BCL10 CD28 PCNA QSOX1 GDAP1 OGG1 RO60
Column: pcbi.1007701.s011.xlsx-GBM-Interaction_A_Gene_symbol
Caption: **S4 Table**  The final genetic interactions networks for 14 cancer types identified by Individualized Network-based Co-Mutation (INCM) analysis.(XLSX)  Click here for additional data file

Genes (82): TMED3 KMT2C XRCC2 NUP54 DCK FAU SMUG1 UBE2J2 BCL10 ARID1B BRCA1 BRIP1 NSUN4 ATG7 USP25 MORF4L2 NAE1 CMAS ATG10 NET1 KBTBD8 SLC29A2 BRCA2 CDKL5 USP7 RO60 CPSF6 TCERG1 KMT2E UNC13B MAP3K1 RNF213 MAP2 UNG FBXO5 RAB35 PGAP2 POT1 OMA1 ALKBH2 RPAP2 ESCO2 POLD1 TRAK2 POLR2F CUL3 AIG1 DLAT WDCP AURKA TMBIM6 NFKB2 KDR PPIL1 SCAF11 SPTLC1 RBM14 PCLAF PERP HNRNPA3 PRKDC CARD10 TYMS SKP1 ABCC1 FZD8 ZNF14 ATG5 ZNF500 ABCB1 QSOX1 EXT1 PCNA RRM2 MTOR RAD9B PLEKHM1 TLK1 ZNF473 RAD51B MORF4L1 OBI1
Column: pcbi.1007701.s011.xlsx-GBM-Interaction_B_Gene_symbol
Caption: **S4 Table**  The final genetic interactions networks for 14 cancer types identified by Individualized Network-based Co-Mutation (INCM) analysis.(XLSX)  Click here for additional data file

Genes (98): USPL1 A2M TNNT3 CDKN2A FADS2 FBN1 DCK EZH2 PDGFRB LOXL2 CTNNAL1 KIT KMT5B TESMIN PLEC ABCA3 XRCC4 MAP3K1 GDF10 TNNI3K ZNF708 DHX9 MMUT RAD51B CYP2D6 LIG1 AGPAT2 CLTC ADH1A ATR EIF4A3 CAPN3 SLC29A2 ADAM22 SARDH FBXW10 PLK2 FH PARP4 SREBF2 PTPRF FLI1 ARHGAP11A PSMC5 CDK4 RAG2 SRPK3 EGFR TP53 PPP2CB ZNF91 HDAC2 PARP1 USP11 CTC1 CACNB4 EIF4G2 PLK3 CDC25C BCKDK PAMR1 TYRO3 ZNF32 GPX4 KARS1 PEX1 SLC22A4 UBC CDC25A MCM7 SMARCAL1 HRAS CDC6 MATN2 ZNF14 ABCB1 PRKDC RIPK1 SCAMP3 FANCA XRCC1 PIK3CA RPS6KB1 DNMT1 DAG1 SSBP1 PLOD2 CD40LG NAE1 AIMP2 PPP1R13B CYP2C9 RAP1GDS1 STARD7 EIF3A MAP3K5 FBXO44 PSMB10
Column: pcbi.1007701.s011.xlsx-HNSC-Interaction_A_Gene_symbol
Caption: **S4 Table**  The final genetic interactions networks for 14 cancer types identified by Individualized Network-based Co-Mutation (INCM) analysis.(XLSX)  Click here for additional data file

Genes (135): AMDHD2 CLTC PCNT CD93 IL36R ELMO3 FBXL18 MAP3K1 REV1 SLC29A2 UBE3B TNNI3K RIPK1 PTPA OSMR ADAM22 TRIM28 TBL1XR1 TMEM184A MMUT PAMR1 SF3A1 PEX1 GALNT15 SSBP1 KARS1 PTPRF RPS6KB1 PIK3CA RAP1GDS1 PXDC1 KHDRBS1 CDK4 PSMC5 EIF3A ZNF566 PSMB10 PPP1R13B UBA6 BACH2 DCK BTN2A2 UCP2 TESMIN UBC ZNF14 PPFIA1 ATR ACE2 KIT CARM1 XKR6 EIF4A3 GNL3L PLK2 RNPS1 EGFR THAP11 UBE2Q1 ABCC10 ZNF708 METAP2 ABCB1 NAE1 MCM7 CTNNAL1 PLEC BCKDK NEIL2 ZNF254 USPL1 TNNT3 RAD52 C8A HRAS PLOD2 FLI1 ERMP1 CYP2D6 CHD1L IARS2 MICAL1 TP53 RBL1 SMARCAL1 ZNF91 GEMIN5 PDGFRB ABCC4 CYP2C9 NSUN7 SH3PXD2B XRCC4 WEE1 FBXW10 GPHRB NEXN DDX46 FMN1 RREB1 CTC1 KMT5B CMPK1 MATR3 AGPAT2 SPATA17 FBXO44 STRN4 NUB1 PRKDC RXYLT1 MAP3K5 OR1F1 PROM1 SCAMP3 ZNF32 SMC4 SREBF2 LOXL2 UBE2O XRCC1 GCAT RAG2 NADK CDC6 TYRO3 CDC25C TBCCD1 UTP25 PDCD10 NCS1 JADE3 USP11 MATN2 FADS2
Column: pcbi.1007701.s011.xlsx-HNSC-Interaction_B_Gene_symbol
Caption: **S4 Table**  The final genetic interactions networks for 14 cancer types identified by Individualized Network-based Co-Mutation (INCM) analysis.(XLSX)  Click here for additional data file

Genes (63): AGTR1 MAPK14 YES1 UTP14A ACSL1 BACH2 SP4 KIF5A GPX4 PSMB5 PLEKHG4 KCNMA1 MED13L GOT2 ZBTB5 CDK13 EEF1A1 RAPGEF1 KARS1 HPS5 TCERG1 SPOCK1 CRYBB2 TOP1 FGD1 ZNF556 CD82 PIK3C3 ANK1 GPATCH1 KALRN CDC25C ZMYM5 TAP2 TUBGCP3 CBL DIDO1 KRAS COBLL1 NBEAL1 CNOT11 ZNF207 CDC45 SLC22A2 GRHL1 IL36R NF1 CTNNA1 MCM2 DHX15 B4GALT5 FIP1L1 SLC25A28 MSH6 ATP7A CREBBP BRCA1 FLYWCH1 BRCA2 ZBTB39 IL6ST ZC3H13 HCK
Column: pcbi.1007701.s011.xlsx-KIRC-Interaction_A_Gene_symbol
Caption: **S4 Table**  The final genetic interactions networks for 14 cancer types identified by Individualized Network-based Co-Mutation (INCM) analysis.(XLSX)  Click here for additional data file

Genes (91): CDC25C SLC22A2 B4GALT5 NOTCH2 ACSL1 KDM2B ZNF570 NXPE2 POLR3B PLEKHG2 NEDD4 CLMN FLYWCH1 HLCS CREBBP USP49 BACH2 PRKCSH PPM1E SLC25A28 UTP14A CDC45 PRKDC EPB41L4B CCDC82 KRAS FIP1L1 IL6ST ZMYM5 HCK NADK NF1 TOP1 ZDHHC16 GPATCH1 TTC3 SESTD1 CLIC4 AEBP2 KCNMA1 PIK3C3 KALRN RPS17 KAT6B SYNE2 PSMB5 MED13L CNOT1 NBEAL1 FASTKD2 MIS18A ADAMDEC1 NLRC4 CDK13 NFATC2 HPS5 ZC3HC1 CCDC171 GRHL1 PLB1 SF3B3 COBLL1 SHKBP1 GNL3L TUBGCP3 ZNF207 PHF20 ZGRF1 BRIP1 YES1 KPRP PLEKHG4 JADE2 RASL11A SP4 ZC3H13 SHOC1 ZBTB39 ZNF584 KARS1 CUL1 SDCCAG8 CXCR4 ZNF507 MCM2 PRKD3 ZBTB5 GLI2 TP53 PRDM4 KIF5A
Column: pcbi.1007701.s011.xlsx-KIRC-Interaction_B_Gene_symbol
Caption: **S4 Table**  The final genetic interactions networks for 14 cancer types identified by Individualized Network-based Co-Mutation (INCM) analysis.(XLSX)  Click here for additional data file

Genes (30): HMBOX1 TOP2A CDC27 ADSS2 MED23 NCBP1 DEPDC1 ARL6 NOL11 ZNF695 POLH IARS1 MCTP1 TBK1 TPR MFSD6 GOLGB1 DNAH6 KIF11 WRN ANK1 RBBP8 CUL4B VAV3 EIF3E TTBK2 MORC3 ANXA7 FBXW7 RSRC1
Column: pcbi.1007701.s011.xlsx-LAML-Interaction_A_Gene_symbol
Caption: **S4 Table**  The final genetic interactions networks for 14 cancer types identified by Individualized Network-based Co-Mutation (INCM) analysis.(XLSX)  Click here for additional data file

Genes (34): GOLGB1 MCTP1 NCBP1 ZMAT1 VPS13C MFSD6 TRIM33 MIX23 KIF11 TBK1 ARL6 RIF1 ZNF695 ANXA7 L3MBTL4 MED23 ZC3H15 LIN9 TTBK2 TPR RAD51AP2 SMC3 WRN MAP4K5 TOP2A NOL11 AP4E1 KAT6B ALG10B HMBOX1 PHF6 ESCO2 FBXW7 CUL4B
Column: pcbi.1007701.s011.xlsx-LAML-Interaction_B_Gene_symbol
Caption: **S4 Table**  The final genetic interactions networks for 14 cancer types identified by Individualized Network-based Co-Mutation (INCM) analysis.(XLSX)  Click here for additional data file

Genes (96): MRPS30 BCL2 PMS2 NBN MAD2L1 FBXW10 CD46 PIK3R1 ATRX NRAS XIAP ABCD2 UTP25 MED21 FBXO28 MUTYH SH2D3A POFUT1 SREBF2 PSMA6 MSI2 PRKCSH FANCF RET CDH1 PPARA PARP1 FBN1 ERLIN1 ALKBH4 KLRD1 UNG SMARCA1 KIF2A LIG1 CARS1 ILK ME1 ICOS ITGB1 SNTA1 ARHGAP11A CSNK2A2 PWP1 SAFB RAD17 PKMYT1 ESS2 STK33 PDGFRA DDX10 DHX9 HOXD1 ARID1A ADGRG1 IL10RA CACNA2D2 UCHL1 HRAS RBBP8 SFPQ CYP3A7 TBK1 ABCB1 BUB3 MAPK7 ABCC4 ESRP2 PDCD7 GDF10 TCAF1 PPP2R1B SEPTIN1 ABCA3 ABCG2 PRCC CDC27 MYC NAE1 PGGHG ANP32A TJP1 CTNNAL1 CDK1 KMT2E KMT2C KDM2A NF1 CYP3A5 HNRNPR RIPK1 BRCA2 DHX38 PPM1D AR CCDC120
Column: pcbi.1007701.s011.xlsx-LUAD-Interaction_A_Gene_symbol
Caption: **S4 Table**  The final genetic interactions networks for 14 cancer types identified by Individualized Network-based Co-Mutation (INCM) analysis.(XLSX)  Click here for additional data file

Genes (128): HNRNPR ADAMTS18 NABP2 LMNTD1 CDKL3 SFPQ HRAS NR1I2 ATAD5 BUD13 DTWD2 ZFP2 DHX38 PGGHG LCE5A PPP2R1B TJP1 SF3B3 PPARA CARS1 NFATC2IP CCDC120 SERPINB12 ABCG2 NOD1 RAD17 SEPTIN1 PSMA6 NAE1 UNG ASB16 FBN1 ADGRG1 HDAC9 ABCC10 LENG1 SLC28A1 PMS2 PRKCSH RET FBXW10 MSI2 FBXO28 MAPK1 SLC11A2 UCHL1 PRKAB1 ELFN2 ALKBH4 SREBF2 ATP23 PDE4DIP SMARCA1 YES1 KLHL36 ICOS ZNF775 ITGB1 KMT2C UTP25 DDX10 TCAF1 TMC4 RBM14 TUBAL3 POFUT1 ESS2 SNTA1 SMC4 SOX13 MAPK7 ILK NF1 BCL2 CLPX CDK1 ABCC4 DCBLD2 CRELD2 SUV39H2 NHP2 FAABTP NRAS PRDX3 CPSF1 FBXO5 MIS18BP1 SVEP1 KDM2A AATF PPM1D MUTYH MRPS30 FANCF CANT1 SNUPN RBBP8 DTX4 AEBP2 SQOR ARHGAP33 CACNA2D2 SH2D3A GPN3 CTNNAL1 ERLIN1 ZNF473 BUB3 MAD2L1 DNAJA2 ZNF550 PIK3R1 IL10RA PWP1 NANP PDCD7 PDGFRA TFCP2L1 TRMT5 UBAC2 BPIFA2 MYC MED21 BRCA2 ITFG1 ABCB1 STK33 KMT2E
Column: pcbi.1007701.s011.xlsx-LUAD-Interaction_B_Gene_symbol
Caption: **S4 Table**  The final genetic interactions networks for 14 cancer types identified by Individualized Network-based Co-Mutation (INCM) analysis.(XLSX)  Click here for additional data file

Genes (91): LIG3 FANCM XRCC6 DTL BCR PARP1 CREBBP ZC3HAV1L RAD23B HECTD3 RAD9A KMT2E PSMA5 RAD51C FBXO28 DAG1 TP53 PDGFRL KRAS SP110 EXOSC10 ABL1 CRY2 IL10RA XRCC2 CCNB2 DCTN3 PDGFRB CENPE NDUFA9 PIK3CA TMEM177 GNPDA1 POLE GLE1 BUB1 NCAPD2 HNRNPD TCERG1 SYNE2 NRAS BRCA1 UNG FOXO3 ERCC1 CD9 ABCC1 ELOA CYP2D6 BIRC3 ESR1 MDH2 CSNK1E DDX10 BRCA2 CYP2C9 HRAS NARS1 MEN1 LDLRAD4 MCM5 RAD51 SUFU KCND1 NARS2 EIF3F PTGS1 BCL2 NOTCH2 PRPF19 CCN2 FLI1 RPP25L MX1 MTOR NDUFS4 CDK6 ZNF583 JAK2 ALPK1 CEP152 MYC CYP3A5 AMPD2 GATAD2A ROS1 ZWINT CD46 ATG5 SLC66A1 DCK
Column: pcbi.1007701.s011.xlsx-LUSC-Interaction_A_Gene_symbol
Caption: **S4 Table**  The final genetic interactions networks for 14 cancer types identified by Individualized Network-based Co-Mutation (INCM) analysis.(XLSX)  Click here for additional data file

Genes (119): MEN1 FBXO28 CD46 RAD9A ALPK1 CCDC77 PTGS1 NOTCH2 RAD54B TCERG1 NARS1 POLQ BRCA1 PLEKHM1 UGT1A7 SMO KRAS ZMAT1 ETFBKMT CEBPZ NEIL2 LIG3 DNAI7 LAMP5 BCL2 TCAF2 BRCA2 EXOSC10 RAD23B ABCC2 TMED8 GNPDA1 TMEM177 PIK3CA DCTN3 FLI1 SQOR SORBS1 ZWINT ABCC10 NOL8 PDGFRB ZNF583 IARS2 RAP1A GATAD2A CREG1 UNG TP53 POLE CLIC4 TBL1XR1 RPP25L MDH2 ROS1 ATG5 FANCI SYNE2 JAK2 ZC3HAV1L DCK MX1 KCND1 ERCC1 ABCC1 SUFU NDUFA9 NCAPD2 XRCC2 FANCM CREBBP RAD51C SEL1L WDR74 MTOR CYP2C9 DTL HRAS PPM1D CYP3A5 SAFB NRAS IL10RA ATAD5 BRIP1 ZNF570 SLC66A1 CCAR2 DHX29 NDC1 RGMB THOC7 MTFR1 LDLRAD4 ELOA TMEM109 MCM5 MAP4K5 PRPF19 EIF3F NGLY1 ZNF584 PPWD1 MYC NUP54 HNRNPD HECTD3 PSMA5 KMT2E SNUPN UBAC2 NARS2 XRCC6 ZWILCH DDX10 RAD51 NCAPG IL27RA NR1I2
Column: pcbi.1007701.s011.xlsx-LUSC-Interaction_B_Gene_symbol
Caption: **S4 Table**  The final genetic interactions networks for 14 cancer types identified by Individualized Network-based Co-Mutation (INCM) analysis.(XLSX)  Click here for additional data file

Genes (56): ZNF184 TNFRSF9 HBS1L RFC4 MAPK8IP3 CCNB2 HDAC2 TONSL CYP2J2 NEIL3 PSMA1 PDCD1 DLGAP4 WRN DDX3X CDK4 PPM1D HSF1 L3MBTL2 BIRC2 PPP1R2 CDKN2A PACC1 H4C1 CCNB1 CASP6 EXOSC9 URI1 KIF11 ITM2C XRCC2 CX3CR1 CDK7 ZFP82 RNPS1 CETN2 UBA1 FEN1 CCN1 CUL4B LMNB1 WDHD1 POU2F1 DFFA DAG1 API5 PSMB6 FANCG PARP1 CPSF4 CARD8 TSG101 STK17B HLA-DQB1 CDK3 NAE1
Column: pcbi.1007701.s011.xlsx-OV-Interaction_A_Gene_symbol
Caption: **S4 Table**  The final genetic interactions networks for 14 cancer types identified by Individualized Network-based Co-Mutation (INCM) analysis.(XLSX)  Click here for additional data file

Genes (52): ABCC10 KMT5B XRCC2 USP47 RNPS1 KIN NOLC1 PDCD2L NAE1 CETN2 CARD8 PPP1R2 RFC4 STK17B HDX CUX1 POLDIP3 PMS2 CDK4 CUL4B GMNN HSPA14 DPP9 URI1 HLA-DQB1 EIF2A ITM2C TTLL3 CLIC4 CHEK2 RBM24 EXOSC9 HSF1 PPM1D ZC3H10 H4C1 WDHD1 MIS18BP1 PSMA1 C9orf43 MAPK8IP3 NABP2 CCNB2 KIF11 KCTD20 API5 ZFP82 ZNF829 CX3CR1 NEIL3 POTEG CPSF4
Column: pcbi.1007701.s011.xlsx-OV-Interaction_B_Gene_symbol
Caption: **S4 Table**  The final genetic interactions networks for 14 cancer types identified by Individualized Network-based Co-Mutation (INCM) analysis.(XLSX)  Click here for additional data file

Genes (56): STT3A GLI3 NF2 STAU2 FH COL11A1 PRKCSH OXA1L CDC5L FIGN IFIT2 NDC80 EIF4G1 METTL14 AR DIDO1 VHL S1PR5 PDCD11 MKI67 PIK3R2 CNR1 MCM6 DDX43 RIPK1 TTC3 BAZ1A CREBBP HRAS ANAPC2 CENPE NPR2 NUP205 AKR1A1 CBL TCERG1 PMEL CDH5 NTRK1 KDM2A MYO1E SEPTIN4 TNIK NRG2 KRAS FANCD2 NNT BARD1 RBM39 SF3A1 DIS3 MN1 HEATR1 ZFP37 FGFR1 POLE
Column: pcbi.1007701.s011.xlsx-PRAD-Interaction_A_Gene_symbol
Caption: **S4 Table**  The final genetic interactions networks for 14 cancer types identified by Individualized Network-based Co-Mutation (INCM) analysis.(XLSX)  Click here for additional data file

Genes (86): S1PR5 CREBBP ANAPC2 NGLY1 MN1 IFIT2 DIS3 HEATR1 AKR1A1 TCERG1 FRMPD1 SF3A1 PRKCSH FLVCR2 HRAS CCDC171 NAA15 SNRNP200 RBM39 CEP152 GMPPB FARS2 MYO1E ENPP5 NSA2 NUP43 CNTN4 NTRK1 EVC2 FH TTC3 NPR2 POLG SEPTIN4 TCF3 NNT SREBF2 STT3A KDM2A BAZ1A STAU2 NDC80 SRSF1 FIGN TUBGCP5 TNIK METAP2 ZNF507 NET1 RAPGEF6 RIPK1 NUP205 CASS4 NRG2 CNTNAP1 HDAC9 USP7 GALNT14 VHL ASPHD2 CYP19A1 ZFP37 BRD4 METTL14 OXA1L KBTBD3 NRXN1 KRAS ZNF695 NBEAL1 BRIP1 MKI67 CYFIP1 PHTF1 GRIP2 DIDO1 TDP1 MCM6 POLE ARID1B TMEM102 MED23 PDCD11 NF2 DDX43 PSMC2
Column: pcbi.1007701.s011.xlsx-PRAD-Interaction_B_Gene_symbol
Caption: **S4 Table**  The final genetic interactions networks for 14 cancer types identified by Individualized Network-based Co-Mutation (INCM) analysis.(XLSX)  Click here for additional data file

Genes (63): COL4A4 SYNE2 WWC1 ALMS1 PLCH1 C7 RGS22 TRRAP FRMPD1 DSCAM TBC1D1 DICER1 TRPM2 ALPK1 TNIK CSF2RB NF1 ZNF831 PDE3A CD96 KCNH7 COL5A3 TACC2 TP53 MAP4 MADD RRM1 DGKI DIDO1 ADGRE1 HRAS KRAS PDE4DIP SPATA31H1 CHD7 AOAH KALRN KLHL1 DSC1 SLC38A4 PKHD1 MAP4K5 TRERF1 PRKDC HPS1 AHNAK2 NUP205 CORIN ABCB1 ANK3 KDM3B DAPK2 ZDBF2 VPS13C ACE POLE NAV3 FREM1 HDAC9 ZNF695 ARID1B SVEP1 SEPTIN1
Column: pcbi.1007701.s011.xlsx-SKCM-Interaction_A_Gene_symbol
Caption: **S4 Table**  The final genetic interactions networks for 14 cancer types identified by Individualized Network-based Co-Mutation (INCM) analysis.(XLSX)  Click here for additional data file

Genes (60): TP53 ABTB3 CDT1 BACH2 KALRN TRPM2 MAP4 ARID1B ABCC10 CD96 HDAC9 RAD51AP2 KCNH7 PDE3A FREM1 NUP205 SYNE2 HRAS DGKI BRIP1 USP28 NSUN7 TAOK1 EP400 CNTN4 OR51B5 TRERF1 SPATA31H1 POLE NF1 DIDO1 RRM1 A2ML1 DICER1 ZNF831 WWC1 DAPK2 PEAK1 MICAL3 FRMPD1 ALPK1 TNIK INTS6L KLHL1 ALMS1 CARD11 NAV3 COL5A3 ZNF695 TBC1D1 SVEP1 CNOT12 MAP4K5 KCNT2 KDM3B CHD7 AGBL5 UNC13C VPS13C RGS22
Column: pcbi.1007701.s011.xlsx-SKCM-Interaction_B_Gene_symbol
Caption: **S4 Table**  The final genetic interactions networks for 14 cancer types identified by Individualized Network-based Co-Mutation (INCM) analysis.(XLSX)  Click here for additional data file

Genes (58): TAF1 RBBP6 FANCA STAU2 PIK3R1 EIF3F TP53 CNOT1 TRPM5 MED1 SYNE2 RAD54L2 TRIP11 RAPGEF1 PCGF2 AFDN CNTNAP1 NCKAP1 TK1 KRAS MEN1 PIK3CA LIG1 TEAD1 BFAR SVEP1 PDE4DIP DDX46 RASA1 PIK3C3 STT3A KCNMA1 ABR HEATR1 NUP214 BRCA2 EPRS1 DDX42 CENPE MPO DNASE2 MTOR HBS1L ATR PPL INTU UTP25 DAG1 SEMA7A NRAS ENPP1 PRKDC RELN GOLGB1 FZD8 MPDZ CCNG2 RASGRF2
Column: pcbi.1007701.s011.xlsx-THCA-Interaction_A_Gene_symbol
Caption: **S4 Table**  The final genetic interactions networks for 14 cancer types identified by Individualized Network-based Co-Mutation (INCM) analysis.(XLSX)  Click here for additional data file

Genes (76): PIK3C3 TAF1 SRC MEN1 SEMA7A CNOT1 CNTNAP1 ASCC3 BRCA2 ZNRF3 DDX46 PALMD DDX42 PRKDC RBBP6 SYNE2 MTBP MITF BFAR KDM2B YEATS2 ARHGAP18 PITPNM1 HUWE1 KNL1 FREM1 CCDC170 MPDZ RASGRF2 MPO PDE4DIP FZD8 NRAS HEATR1 STAU2 SPATA31H1 AFDN PPL DNAJC11 KMT2E KAT6B PIK3R1 DOCK10 TK1 PTEN KRAS RASA1 SMCHD1 RELN NUP214 UTP25 GOLGB1 EIF3F TP53 MTOR INTU KALRN SVEP1 CFAP74 HBS1L SUGP1 DHX30 NLRC4 PIK3CA ESPL1 PDSS1 PCGF2 ATAD5 RIOK1 TRPM5 TEAD1 RAD54L2 FBXW7 KDM2A NCKAP1 TRIP11
Column: pcbi.1007701.s011.xlsx-THCA-Interaction_B_Gene_symbol
Caption: **S4 Table**  The final genetic interactions networks for 14 cancer types identified by Individualized Network-based Co-Mutation (INCM) analysis.(XLSX)  Click here for additional data file

Genes (77): BRCA2 CCT8 ABL1 HRAS KRAS FLT1 PTEN TAOK3 BCL10 XRCC6 XRCC2 SMO CREB1 TRIP11 PIK3CA PPARA MSH6 LANCL1 SLC29A1 APOC1 SLC22A1 MAPRE1 WRAP53 MTOR TNFRSF10B NCAPH TJP1 GRK6 HSPD1 ILF3 RRM1 BID URI1 ATP7A CYP2D6 ABCC4 PRKDC MMADHC USP6 CETN2 RPL13A PPM1D SSBP1 DLG4 POLD1 PIK3C3 ZNF33A RAD23B MSH2 CENPI HSP90AB1 POLR1B AURKA IL6ST ABCG2 ATM NRAS POLR2A PARP1 MKI67 ABCB1 MED26 DNA2 H4C1 SCAF11 PTK2 PBX1 PRKAA1 RAD51 EZH2 POLE BRCA1 MEN1 DPAGT1 STRAP XRCC4 FASTKD2
Column: pcbi.1007701.s011.xlsx-UCEC-Interaction_A_Gene_symbol
Caption: **S4 Table**  The final genetic interactions networks for 14 cancer types identified by Individualized Network-based Co-Mutation (INCM) analysis.(XLSX)  Click here for additional data file

Genes (95): EZH2 RECQL4 ABCC10 VPS53 NCAPH KCNRG GIN1 LRRC40 IL6ST HSP90AB1 H4C1 CETN2 ATP7A SLC22A1 SCAF11 AURKA RNF26 HRAS USP6 XRCC2 MKI67 XRCC4 NCAPG COPS8 ABCB1 PPARA CLIC4 MND1 ANKFY1 ERMP1 MRPL13 ZFX NRAS ABCC4 HAT1 MSH2 MTOR RNF146 PHF20 PRKDC MED26 GRK6 CDK12 MAPRE1 RAD50 RAD23B POLD1 PDLIM5 PTEN PCID2 ADAT2 SMCHD1 RAD51 MANEA SYT11 ABCG2 URI1 ERCC6L2 TJP1 MCPH1 PBX1 SMC4 ILF3 NHP2 POLR1B PPP3CA TRIP11 POLR2A CCT8 HACD3 PIK3C3 POLE FASTKD2 BRCA2 RPL13A KIF18A RAVER1 MARVELD3 KIF20B PIK3CA BRCA1 ZNF33A PPM1D SERINC1 WRAP53 ZNF37A TIMM22 SSBP1 KRAS CMPK1 RRM1 LIG3 TNFRSF10B KAT8 BCL10
Column: pcbi.1007701.s011.xlsx-UCEC-Interaction_B_Gene_symbol
Caption: **S4 Table**  The final genetic interactions networks for 14 cancer types identified by Individualized Network-based Co-Mutation (INCM) analysis.(XLSX)  Click here for additional data file

Genes (94): CSF1R RIOK3 PIK3CA AURKA RET MAPK1 PLK3 ROS1 TLK1 CDKL3 SMO CDK2 RAD52 TAOK1 FEN1 DDR1 MAP2K4 POLH TSG101 PRKDC MAP3K1 EGFR RIPK1 SRC ABL1 STK33 TAOK3 BLM NFKB1 TYMS KARS1 CDK4 PDE3A RRM1 TOP1 MAP4K5 KIT YES1 CXCR4 NR1I2 TNIK HDAC2 FLT1 AR BMPR1A PAK1 PTK2 AURKB TNNI3K CHEK1 SMAD3 PSMB5 PRKD3 DAPK2 GMNN ATAD5 PDGFRA CA5A TDP1 SRPK3 ALB PTGS1 CDK7 CHEK2 MAPK14 HDAC9 CSNK1E MTOR CDK3 PKMYT1 JAK2 PDGFRB CDK6 NTRK1 PRKAA1 WEE1 RIOK1 PLK2 MAPK7 HCK TYRO3 WRN STK17B USP1 RPS6KB1 KDR RRM2 CSNK2A2 MET ESR1 FGFR1 BRCA1 TOP2A TBK1
Column: pcbi.1007701.s015.xlsx-Cancer_Gene_Interaction-Gene_Symbol; pcbi.1007701.s015.xlsx-Drug-Gene-Intearction-Gene_Symbol
Caption: **S8 Table**  The list of therapeutic pathways for the INCM-predicted putative genetic interactions targeted by FDA-approved drugs using drug-target network analysis.(XLSX)  Click here for additional data file

Paper: PMC7062285
